Paper: PMC10960765
Source: Rummagene, which extracts columns of genes from supplementary tables. Genes are given as human symbols even where the study used another organism, and not in the table's order.

Column: 432_2024_Article_5659.nxml-Table_1-Targeted_E3_ligase
Genes (12): FBXW7, UBE2T, UBE2M, PRC1, UBE2C, RNF5, CRBN, TRAF6, UBA1, KEAP1, MDM2, SKP2
